Paper: PMC2702100
Source: Rummagene, which extracts columns of genes from supplementary tables. Genes are given as human symbols even where the study used another organism, and not in the table's order.

Column: pgen.1000564.s004.xls-SBP_controls_1e-04-closest_gene
Caption: in SBP. The full list of the top-scoring associations for SBP is shown in **Table S3**  Top scoring SNPs for SBP.(0.05 MB XLS)  Click here for additional data file
Genes (47): KCTD1 CNTN5 ADAMTS5 HBG2 AGR2 ANKRD26 FAM124A PDGFD COL5A1 TPPP2 LIMCH1 ANKFN1 GLIS3 PAX7 CETN3 GRM8 METTL4 PDE10A LARS2 IPO7 TBX1 CACNA1H PMS1 NRF1 CACNA1E ZNF438 TMTC2 GRM7 TMC2 HIF1AN SV2B GRAMD2B CDYL2 ARK2N ABCC2 GBE1 TCERG1L FOXP2 SLC24A4 MC4R ZNF516 ST6GAL1 YWHAZ EIPR1 SH3TC1 OCA2 F13A1

Column: pgen.1000564.s002.xls-HTN_1e-04-closest_gene
Caption: = 0.412 for association with hypertension; neither did any of the other SNPs (see **Table S1**)  Top scoring SNPs for association with hypertension as a dichotomous trait.(0.05 MB XLS)  Click here for additional data file
Genes (39): ALDH1A2 SORCS1 SLC22A23 ACP3 SMARCD2 TRMT9B ZNRF3 ADAMTS5 BLM NXPH2 PDLIM4 ZNF326 ANKRD7 LZTS1 CACNB2 PEX5L E2F7 RET TNR CSH2 PSMC5 CWF19L2 EMX2 P4HA2 PTHLH CSH1 EIPR1 CDH5 SPSB4 ADH7 ACSL1 PLEKHA6 ETV6 RGS7 MAPK10 TMEM132D DNAJC13 LPP DDX42

Column: pgen.1000564.s005.xls-DBP_controls_1e-04-closest_gene
Caption: However, neither this nor any other association reached genome wide significance (Table 3; see **Table S4**)  Top scoring SNPs for DBP.(0.05 MB XLS)  Click here for additional data file
Genes (50): KAT6B SV2B CYP2C9 PTPN14 REEP1 MRPS9 ADAM12 NRG1 GALNT14 FOXN3 GPR39 OSBPL10 PRKN PROX1 VSTM2A ANGPT2 MAP3K7 NALF1 ABCC4 FGFR2 NRF1 PARD6B TLK1 RGMB LRMDA ARSB RPL10L MECOM GALNT15 MTOR CIAO2A KCNQ3 LARP4B MMS22L VTI1A GAS7 TBC1D8 ZNF14 ST6GALNAC3 FAR2 GLDC BICD1 SLC35F5 C9orf40 AKAP13 PRC1 ANKMY2 RIPOR3 P2RY1 PDZRN4
